Paper: PMC13623633
Gene lists read by software from the paper's tables and supplementary files (Rummagene). Names were converted to human gene symbols, whatever the organism studied; row order is not kept.

Column: 41598_2026_60052_MOESM1_ESM.pdf-0-TGFB1
Genes (6): TGFB2, TIMP4, THBS1, TIMP2, TGFB3, TIMP3
